Source: Rummagene, which extracts columns of genes from supplementary tables. Genes are given as human symbols even where the study used another organism, and not in the table's order.

Genes (25): APOA4, TKT, TIMP1, F11R, MMP8, COTL1, MT-CYB, GGCT, FN1, ZG16B, MMP9, AMBP, ENPP2, SLC25A6, APOH, DAG1, LCN15, HSPB1, LCN2, IL22, ERVMER34-1, SAA1, PON1, IL1RN, HTRA1
Column: 12014_2018_Article_9196.nxml--Gene_name
Caption: according to LMM suggested that the proteins had two major pathways in common (Table **4**)  Pathways associated with welding fume exposureLXR/RXR activation (positive z-score 1.26)AMBPAPOA4APOHCLUHPXIL1RNMMP9PON1SAA1TTRAcute phase response signaling (positive z-score 0.378)A2MFN1SERPING1

Genes (13): APOA4, IL1RN, A2M, MMP9, AMBP, TTR, APOH, SAA1, PON1, FN1, HPX, CLU, SERPING1
Column: 12014_2018_Article_9196.nxml--Symbol

Genes (67): LCAT, DSG1, MMP9, PON1, S100A6, NPC2, PRB3, HSPB1, GSTP1, RAB3IL1, AHSG, COTL1, CLDN1, MT-CYB, WFDC2, CFB, APOA1, GGCT, CMA1, APOA2, MMP8, MUC5B, HTRA1, ACAA1, APOA4, DAG1, PPIA, DCD, AMBP, PLA2R1, CYP21A2, SERPINA3, PPIB, PGK1, CXCL17, FN1, SLC25A6, SERPINF1, VASP, LCN15, ANXA1, IL22, LACRT, SERPINA1, KNG1, MYH9, CAMP, ZG16B, CAP1, TIMP1, ORM1, ENPP2, THRB, SERPINF2, PRTN3, TKT, ELN, SLPI, CTSG, ERVMER34-1, LCN2, APOD, APOB, SAA1, MSLN, APOH, F11R
Column: 12014_2018_9196_MOESM5_ESM.xlsx-Blad1-Unnamed_1
Caption: from the original SRM method, and new SRM assays were developed for an additional **5**  Additional file 5. Proteins to be targeted with a SRM method. Proteins with SRM assays from a previously developed method and proteins to be added to the SRM method

Paper: PMC5946400
